Source: Rummagene, which extracts columns of genes from supplementary tables. Genes are given as human symbols even where the study used another organism, and not in the table's order.

Genes (15): H2BC11 TERT H4C6 H3C12 PADI2 HGFAC H1-2 H2BC13 H2AC6 OLIG1 IGF1 H1-6 H2AC8 OLIG2 H2BC5
Column: v1.xml-Table_2-Protein

Genes (55): LYZ CILP C1QB FCER1G IL24 FCGR3A SIGLEC1 MRC1 CCL18 FBXO2 CSF3 STAB1 IL6 NCF2 MMP7 SAA1 COMP APOD ANGPTL7 HAS1 SERPINF2 IL12RB1 CYTH4 LILRB4 SLCO2B1 CD163 CSF2RA HLA-G PTAFR IL10RA PIGR MPEG1 CCN5 C1QA CD300C FGG IL11 PF4V1 CCL13 CD52 SLA IFITM1 RNASE1 XPNPEP2 IRF8 C1QC DCSTAMP ITGAX LTF CCL5 TYROBP FOLR2 AQP9 CD84 FGF7
Column: v1.xml-Table_3-Protein

Paper: PMC13633624
